Paper: PMC11969690
Gene lists read by software from the paper's tables and supplementary files (Rummagene). Names were converted to human gene symbols, whatever the organism studied; row order is not kept.

Column: 13023_2025_Article_3627.nxml-Table_2-Family
Genes (10): F12, F5, F3, ATP5PF, F8, F11, F10, F9, F2, F7
